Paper: PMC2818059
Source: Rummagene, which extracts columns of genes from supplementary tables. Genes are given as human symbols even where the study used another organism, and not in the table's order.

Column: v1.xml-Table_1-Unnamed_3
Genes (7): CDC27, RRM2, CYTH3, MFAP1, ANAPC15, CDC16, SNW1

Column: v1.xml-Table_3-Gene
Genes (21): CENPE, CMTM4, SNRPA1, LSM6, DHX8, CYTH3, DDX5, SNW1, EIF4A3, CDC27, VCP, EIF3A, KPNB1, ZDHHC5, CDC16, SNRPB, KIF11, SART1, RRM2, MFAP1, SPC25
